Paper: PMC12596596
Source: Rummagene, which extracts columns of genes from supplementary tables. Genes are given as human symbols even where the study used another organism, and not in the table's order.

Column: mmc1.pdf-0-Gene
Genes (5): TBP, NR4A1, PPARA, TP53, SLC30A10
